Gene lists read by software from the paper's tables and supplementary files (Rummagene). Names were converted to human gene symbols, whatever the organism studied; row order is not kept.

Genes (25): GAPDH, GAL, BMP8B, SMAD1, ID3, SOX17, PRDM1, DNMT3B, TFAP2C, GDF3, LIN28A, JARID2, DNMT3L, CFC1, ID1, PRDM14, CRIPTO, ZIC3, ID2, BMP4, SOX2, SALL4, LEFTY1, WNT5B, NODAL
Column: pgen.1005415.s010.xlsx-Tabelle1-Table_2_Oligonucleotides_used_in_this_study
Caption: Variation of GAPDH expression between different experimental setups is very low (S1L Data). See **S2 Table**  Oligonucleotides used in this study.(XLSX)  Click here for additional data file

Genes (383): TIMP4, ZNF275, ACOX1, EBF2, GTF2I, EEF2K, JARID2, TTC23, WNK4, WWC1, HELZ, RFX1, ZNF512, TEK, PTPRG, ZC3HAV1, TBC1D5, SH3KBP1, FAM90A7, NAXD, TRAPPC9, ARSL, RPS24, MTSS1, SYNGR3, ZNF398, GALNT2, LDHC, UCKL1, AKAP13, NOP10, AP2M1, ZNF503, PCNT, MAP4K4, SOCS4, TP53INP1, TM9SF4, S100A11, NRCAM, JAZF1, PRKAR2B, GSR, PRDM14, HDGFL1, INPP5B, ABLIM1, SHC1, ATXN1, RBM3, TNS3, PFKFB2, TCFL5, COL17A1, TACC2, DVL3, CSRP1, ANO8, TNFRSF21, NR5A2, PIWIL2, CA10, NEDD4, PALD1, ALDH2, BFSP2, TMEM132D, PAQR9, KIAA0319L, DPP6, THUMPD3, PPP1R3F, MOG, ZC3H18, RIN2, KRTCAP3, CACHD1, FAT1, ASAP2, MYC, OGFOD3, DLG3, DSCAML1, EMP3, FASTK, ERBB2, TBX3, CCDC6, PIWIL1, NLRP2, SEC14L1, OR5D18, SRSF10, NLRP12, LEMD2, CASP12, R3HDM4, CABIN1, ZSCAN2, FARP1, YPEL5, PDZD2, CD3D, FYN, HLTF, PPP2R2B, NRAS, BSCL2, C1orf141, FBXL7, TM9SF1, ADAMTS8, RPS6KC1, IGDCC3, VMP1, TXNRD2, CUX1, CDH23, PRAC1, SLC2A14, TRH, SLC22A2, CLEC2D, FN3K, TEF, SLC15A3, MUC4, TMEM131L, KCNC2, SLC38A10, BTBD7, DLK2, IFFO1, FZD5, STOML2, TMPO, SOD2, GCLC, AKT1, HLA-A, LYN, PHC3, PLIN2, DMTF1, TFAP2A, MALL, AFF3, SORBS1, JADE1, KCNN2, HLA-F, F8A1, TMSB4Y, DSP, HLCS, FAM193A, ZNF217, FAM9C, AUTS2, SH2B3, BABAM1, CLSTN1, ZHX1, MAEA, PSMB8, DRAXIN, DPPA3, CELF1, PROM1, TXNDC12, SCG3, CCDC172, DNMT3B, NR2C2, METTL9, APOBEC3D, ZFP3, PPP1R3B, TRIM26, ZXDB, WDR20, DND1, STAT5A, CCNY, PRDM1, ZNF280D, PAGR1, RBP1, PCNX2, CSMD1, HSPA4, NUP98, CRISPLD2, TCERG1L, PODXL, PANX2, ARHGAP24, PAK1, SLC43A1, POLR1H, ZNF532, NTRK3, CHLSN, NACC2, YIPF4, CNGB1, TRAM2, TGFB3, CGAS, ARFIP1, TM4SF19, DACT1, CLDN23, ZNF98, RNF41, TEX14, SLC37A1, GLS2, ZNF219, SNCG, BDNF, ICAM3, TMEM266, KEAP1, HSPA1L, FRAS1, CDKL2, HSPA1A, B3GAT1, RPS6KA5, KBTBD7, SH3BP4, MEGF6, LRPAP1, FAM124B, ANKRD50, ZFP42, NCALD, CNR1, HOXB2, SPG7, CDCP1, ZNF649, IL18BP, RNF220, CATSPERT, CTHRC1, TMEM139, HPS4, SMYD4, C1orf198, RTN1, TAFA2, UNC5D, KCNQ2, FCGBP, ZDHHC17, LCOR, CCNJ, KRTAP21-1, C2orf68, CSTF3, HPDL, DNAJB6, BEND7, UBQLN4, NDRG3, TPGS2, TUBGCP2, DET1, TAP2, MRPL45, MOV10L1, ZNF697, KLHL34, INTS6L, ABHD2, GABRB3, NFYA, LGALS12, SKIL, EHD2, GALK2, CREBBP, GSE1, CDYL, ZNF648, THEM4, CDC42EP5, NMT2, FOXR1, GH2, ACAT2, SEPHS2, MNX1, TRIM61, KCNH2, WWC3, GGA2, TBC1D1, OTUB1, SLC45A4, ANKRD11, RGMA, DENND2B, PML, SPTLC2, HOXB1, PYGB, IGF1, GDF3, MDN1, STT3B, CDH2, LAMC1, ABTB3, PTPRF, COL23A1, OXA1L, PRKCZ, BCL11B, EGFLAM, TRIM2, MCF2L, P4HTM, ADTRP, PRICKLE1, AKAP10, RADIL, MAPKAP1, MGST1, SOX15, WDHD1, TBC1D15, NPAS3, GNB1, SPEN, LMNB2, USP44, CCL11, PDE4B, ADSS1, NAV2, GAL, AHNAK, VAV3, LAPTM4B, DPPA4, CTPS2, PDS5B, SPTBN1, PTDSS1, CR2, CD47, MSTO1, IER5, SLC35D2, RPL31, SPP2, GLI2, PTCH1, APOBEC3F, GPX1, GATAD2B, BARX1, DNAAF5, SCNN1G, NPTN, ARSD, UGT3A2, IFITM3, FOXK1, OR6S1, TENT5C, TERF1, CCDC149, SPIRE2, NODAL, HLA-DMA, FZD7, DMD, APMAP, JPH1
Column: pgen.1005415.s008.xlsx-B_-_601_diff_methyl_genes-SYMBOL
Caption: methylated CpGs showed a strong increase on all chromosomes, except chromosomes Y and 19 (**S1A Data**)  Summarized cDNA expression and DNA methylation results.(XLSX)  Click here for additional data file

Genes (51): PLIN2, ZFP42, FZD7, EMP3, AHNAK, LYN, RPS6KA5, HPDL, PRDM1, TMEM132D, NR5A2, IGF1, COL23A1, RBP1, HOXB2, JARID2, NODAL, DPPA3, GPX1, GAL, CNR1, DND1, PROM1, ALDH2, HDGFL1, WWC1, FARP1, MGST1, NAV2, RPS24, GABRB3, CRISPLD2, TIMP4, ACAT2, PRDM14, LAMC1, HSPA1A, CDH2, FRAS1, TUBGCP2, FCGBP, TERF1, SH2B3, GDF3, CSRP1, ZNF398, TRIM2, PTPRF, DACT1, DNMT3B, WWC3
Column: pgen.1005415.s008.xlsx-C_-_5mC_Gex_group-Unnamed_0

Genes (129): RNASE1, BNIP3, CD24, ACLY, HBA2, SPARC, GDF3, NRXN2, HPCAL1, PHGDH, COL18A1, SMAGP, NFIX, HMGCS1, PPIC, IDI1, SIRPA, ADAMTS9, CTTN, ASMTL, OLFM1, PRR11, LDLR, TMTC1, EDN1, CAVIN1, LAMA4, ITPKB, GAL, SLC7A1, SCD, NIBAN2, ACTN1, NRBP2, CD99, SLC16A3, SQLE, RILPL1, PTK7, KCNIP4, S100A10, MARCKS, DNMT3L, STOM, CDX1, ID3, ACSS2, PAM, GJA1, OTOF, MME, MSMO1, SPATS2L, GCH1, TSHZ3, PSD3, GAGE4, CGNL1, DPPA3, TAGLN, SUMF2, LAMA5, AIF1, PMP22, ID1, RIPPLY3, COL4A2, TFAP2A, S100A6, CYP26A1, PSME1, DHRS3, LEFTY2, LAMB1, PTPRU, H2BC5, PRSS8, NODAL, CD9, ARHGAP28, TAC3, DPEP3, DHCR24, ARHGAP23, SPP1, SMARCA2, ABCA1, ASNS, SERPINE2, PSPH, DCN, CSH2, GAGE12I, DNMT3B, GAGE2B, HMGCR, KRT19, DBI, PFKFB3, S100A13, COL4A1, CDO1, LMNA, TXNIP, GAGE12G, MSC, PITX1, PPP1R16B, FDFT1, GAGE5, GAGE12C, BTG3, SCARB1, EFHD1, ITPR3, LDHA, H2BC9, SOSTDC1, NMNAT2, TCEA1, AGRN, TM7SF2, CNN2, ASIC2, NBL1, IGFBP7, LRP8, SOX2, KYNU
Column: pgen.1005415.s008.xlsx-D_-_early_dereg_transcripts-Unnamed_0

Genes (450): GMPR, RIPPLY3, RBM3, PSTPIP2, HRAS, FABP5, HEG1, UGP2, RBP1, PPIC, ADI1, SYT11, FLOT2, EEF2K, CD38, BICD1, DPPA5, SLC25A29, JADE1, VASH1, ZSWIM6, TENM4, TM7SF2, MACROH2A1, ADGRG1, NCALD, ZNF280B, DND1, DOCK11, BRI3BP, LPP, LYN, GSTA4, DPPA3, COMT, AK3, PSD3, MGLL, TERF1, CXCR4, WNT3, RASL11B, NFIB, ENO2, TPM1, TTC3, COL18A1, NAV2, HACD2, BST2, NGEF, RTL8C, APOC1, CCND2, GABRB3, CRISPLD2, SOX2, ARID5B, XAGE2, PLOD1, LRCH4, TIMP2, HDGFL1, FNDC4, FOXA3, PTK7, ARHGAP28, MME, TANC1, PDPN, ATN1, NES, ASAP3, OSBPL3, OVOL2, MXRA7, KIT, LAMB1, RILPL1, MCCC1, GJA1, PROCR, SFRP2, SMOX, WDR26, ITLN2, CTNNAL1, SRGAP1, RENBP, PTH1R, YAP1, JARID2, TFAP2A, CA2, JUP, CUEDC1, ARHGAP23, ID2, CD99, CCNA1, PHLDA3, SOSTDC1, FAM20A, SUN2, SLC16A10, SLC1A3, CCDC50, CNIH2, SAT1, EFEMP1, PTPRZ1, VIM, NETO2, HESX1, PLIN2, ADAP1, SS18, CFAP74, ASH2L, PRPH, MYH9, STMN3, FOLR1, SMARCA1, PGRMC1, ROR2, TMEM191B, COL4A1, SOX8, OTX1, NRBP2, OLFM1, TCL1A, MCL1, TMEM123, EMP3, CXCL14, RGS2, ESYT2, ZMIZ1, NMRK2, S100A6, HPCAL1, TUBGCP2, HABP4, RNPEP, CA4, CFLAR, COL1A2, NBL1, LBH, GH1, ALDH2, XAGE1B, SYCP3, FZD7, SLC39A8, KHDC3L, GLIPR2, RHOC, PRDM14, PVR, ITM2C, TXNDC12, ADM, RAPH1, ITPKB, FRMD6, QPCT, H2BC9, SLCO2A1, JUN, SURF6, CRABP1, PROM1, WWC3, FARP1, FCGBP, FAM20C, SOX17, TAC3, ANAPC4, TMED10, CDO1, SNRPN, ACSS2, DNMT3L, ASIC2, ANXA2, STAT2, BTBD2, TMEFF2, ATF5, NODAL, IGF1, XAGE1A, SPARC, SOCS2, RNF130, DHRS3, SH2B3, GPC3, AIF1, MYLIP, RAB25, UHRF2, PRDM1, LMNB1, ASIC1, NR2F2, SERPINE2, PLPP1, TRIM2, GAL, CPXM2, S100A16, PNKD, KHDC1L, NDRG1, ALKAL2, IL13RA1, RPS6KA5, ECI1, PITX1, SMAD7, GDF3, RHOBTB3, PCSK5, LEFTY1, SHROOM4, TSHZ3, GPNMB, HAS3, PDGFA, COL17A1, CACNB3, ANGPTL4, CRIP1, CIB1, SH3BP4, GALNT16, MYC, GFRA1, TMEM178A, KCNIP4, CDH4, NRXN2, ANOS1, CCND1, LAMA4, CNR1, RNASE1, FAR2, FSTL1, PFKFB3, EBF2, RPS24, RAB15, KDM3B, TCL1B, SUMF2, AKT1, DPYSL3, VCAN, NTAQ1, NBPF10, P3H2, SLITRK2, DERA, GCH1, EFHD1, TMEM154, COL4A5, CACNA2D2, TIMP4, AGRN, CD70, BCL11B, FNDC5, PSEN2, LRP4, DNMT3B, BCAT1, GYPC, AHNAK, RASD1, ABCA1, LHFPL4, TYMS, OTOF, PROM2, ECHDC2, MXD4, COL23A1, NPTX2, SLC4A8, HCAR1, TMEM132D, FYTTD1, MGST1, ZNF398, CALY, SPP1, ACAT2, CHD7, HPDL, KYNU, NEDD9, FGF19, TAGLN, COL4A2, GCNT2, CCDC92, PTPRF, ACTA1, TFAP2C, LAMA5, IDI1, LEFTY2, TNK2, GPR19, BEX1, ZSCAN2, LUC7L3, PRAME, TSPAN9, IFITM1, MAGED1, ZIC2, INPPL1, ZNF511, ANXA3, ASNS, CTSC, CDH2, RAI1, SNURF, SMAGP, DHCR24, DUSP5, PDGFC, ADAMTS9, RNF214, LDB2, HBA2, LRFN5, KANK1, HOXB2, ZFHX3, TBL1X, PPARG, FRAT2, RPRM, CHODL, NIBAN2, TMTC1, GRB10, NBPF8, MERTK, CXCL12, GAB2, PARD6G, FOS, COL7A1, PSPH, PHLDA1, PCSK1N, ATP6V1B1, COCH, FNBP1, VWA1, LAMC1, CSAD, PLAU, GPX1, ANKMY2, PLCD1, PPP1R1B, TRIB1, FDFT1, ZDHHC4, GAS6, RASSF2, MGAT3, WWC1, ACLY, TPST2, ZNF296, SCD, CD24, DACT1, ADD3, TTYH1, ITGAV, TRIB3, NEFH, TNFRSF12A, PPIA, SPRY2, PCLAF, CSRP1, CYP26A1, FGF2, SOD2, LMNA, NR5A2, HMG20B, HEY2, TMEM51, HK2, HSPA1A, IRX6, TMEM54, PPP1R16B, EDN1, AACS, CRABP2, EGFLAM, TSPAN13, MRS2, ZIC3, SDC2, NOTCH3, LDLR, DLK1, IFI16, DBI, ASAP2, RBM24, DCAF4, PTPRU, RACGAP1, MSC, DDIT4L, CYFIP2, NAV1, GPX2, RPUSD3, MSMO1, FRAS1, MSRB2, NBPF20, TACSTD2, TSPAN18, FBLN5, TCERG1L, PRAG1, ARRB1, RHPN2, LAD1
Column: pgen.1005415.s008.xlsx-E_-_late_dereg_transcripts-Unnamed_0

Genes (5): DNMT3B, NODAL, GAL, DPPA3, GDF3
Column: pgen.1005415.s008.xlsx-F_-_5mC_detail_initial_6-Symbol

Genes (545): SPATS2L, CHD7, RNF130, SLCO2A1, ACADVL, DDIT4L, CENPV, CAP2, GPX2, PROM2, EGFLAM, ADAP1, UGP2, MAPK13, FGF19, GTSF1, NANOG, MT1F, LBH, RPRM, PRAME, HK1, TERF1, B9D1, VSNL1, NNT, NR5A2, CDO1, CYB5R2, CRMP1, EDN1, TMCO1, ASIC1, SOX18, RHOBTB3, ITLN2, ADI1, SNX7, GNE, TRIM60, HOXD1, DIAPH2, YDJC, OSBPL3, PTPRZ1, SURF6, UCHL1, ZMYM6, STAT2, SOCS2, MGLL, SH2D4A, PDZD4, HPRT1, LITAF, PNKD, GAL, NGEF, FOLR1, TIMM8A, ACVR1, NANOS3, AHNAK, PGM1, DEGS1, PDPN, ITPRIP, LIN28A, SOX2, NPTX2, GAS6, ARG1, TENM4, CAT, PPA2, LHFPL4, ARRB1, ARMCX2, SNRPN, CYBA, PFAS, TSPAN18, XAGE1B, ANXA3, OSBPL1A, ULBP1, CXCL16, UBE2Q2, TSPYL5, RAC2, SERPINE2, KCNK1, WNT5B, ANKRD37, ADM, TAGLN3, RFC2, PCSK1N, DHRS3, FRMD6, SLC7A3, GDF15, BMI1, ZNF589, FNDC5, RASSF2, MAD2L2, SLC25A16, NOCT, RPS24, MAP2K3, PSEN2, SHPK, IRX6, DMRT1, TOP3B, JARID2, MERTK, TUBA1A, WTIP, TCEAL3, COL4A1, OTOF, PLOD1, BARX1, TCEAL4, MYADM, CNR1, SERPINB6, UBE2G1, TDRD12, RCOR2, CDK6, MZF1, HRAS, BPNT2, MFGE8, RAB17, GYPC, PTPRU, DNMT3B, PCDH19, HSPA1A, TCEAL9, ISG15, GSTA2, CACNB2, PIGF, NRBP2, DSTYK, IGFBP7, SNURF, RPL36A, REXO2, ID1, MSC, TAC3, PCLAF, CYB5D1, WWC3, GMPR, TFAP2A, NAA38, CIB1, MACROH2A1, TRIB3, VPS37A, KHDC3L, SRSF8, SMAGP, RASL11B, DCLK1, CCNO, EBF2, PAOX, FAM20A, TFDP1, ATP6V1B1, CHST7, LEFTY2, REEP6, TACC1, DDAH2, NEBL, TCERG1L, ANOS1, FSTL1, DND1, MTFP1, ACSF2, CABLES1, RASD1, ADAMTS9, LRP4, FRAT2, RAB38, ARMCX1, PDGFC, RGS4, VAMP1, FABP5, UBE2L3, ATF6, RBM24, SDC2, ZNF512, SLC4A8, KANK1, CACNB3, PLEKHG4, H2BC9, LARP1B, IAH1, TIMP4, USP3, KCNIP4, COCH, ANAPC4, MAPK1, FRAS1, ADAM19, MECOM, CRLF3, ENO3, HESX1, TM7SF2, RPL10L, TSHZ3, TMEM131L, NLRP7, PHLDA1, MAP3K8, LGI2, COL23A1, SORBS3, CBS, GLA, SRPX, SPOCK1, ARHGAP28, LAMA4, TFPI, CTSC, TMEM98, TMTC1, PELP1, CD151, TMEM150A, ZIC2, DPYSL3, PRDM1, HCAR1, TAP1, DCTN5, AGL, GSTO2, ZNF322, ZFYVE21, RNASE1, NTS, ITGB5, OTX1, HMGN5, GSN, DPPA5, TJP3, TCP1, NDRG1, EPHX3, LCLAT1, LEFTY1, JUP, PPARG, ABHD12, NLRP4, GSR, FBN3, AZIN1, HEY2, B2M, DPYSL4, BBS9, TMEM43, MYO18A, AUTS2, CNIH2, GFRA1, COL1A2, TUBGCP2, XAGE2, BEND5, CD52, UHRF2, CCDC50, NEDD9, ABHD12B, NCALD, CXCL14, P3H2, FADS1, ATP5F1E, ATF5, PPM1H, JADE1, WDR26, KLF4, DPYSL2, ZNF398, FARP1, P4HA2, MYLIP, MACROH2A2, IL13RA1, SCG5, WNT3, CCDC92, IL13RA2, DCTN6, TMTC4, LAMC1, RBP1, FAM20C, ZFP42, PPIC, FNDC4, GABARAPL1, TPST2, ETV5, TCEAL8, CAVIN3, ENO2, NFIB, CCAR2, ADA2, SOSTDC1, PPM1F, RHPN2, ALDH2, FBLN5, SOX17, S100A4, SLC39A8, LUC7L3, ACAT2, STMN3, TNFRSF10B, YTHDF1, GDF3, CHEK2, PCSK5, PMP22, SDF2L1, CD38, NES, RSPH10B, ZSWIM7, TIMP2, XAGE1A, ALKAL2, BST2, ROR2, NQO1, HORMAD1, ZFHX3, TPM1, BCL11B, SHISA2, SFT2D1, PIMREG, CRIP1, PHTF1, FOXA3, PITX1, NMRK2, SOX8, CRISPLD2, WDHD1, CCL26, TMEM123, PROM1, CD70, RIT2, ONECUT2, HDHD5, TMEM191B, BMP4, RPRML, EFEMP1, CNOT7, ASIC2, PEG3, GPNMB, WFDC2, SUSD2, SLF1, PCSK9, SLC25A29, SRGAP1, SPP1, AGRN, MLLT11, CRIPTO, CLCNKA, ASAP2, PPP1R1B, CD79B, GJA1, ARSL, NR2F2, GALE, SLC16A10, TACSTD2, CMBL, NAV2, CLEC4D, GALNT16, RAB25, ELMO1, CRABP2, DNAJA4, UCP2, LAMP1, VWA1, PHLDA3, ITGAV, SNU13, GAB2, PVR, YPEL1, MGST1, NRXN2, TCEA1, ALDH3A2, SERF1B, CPXM2, TXNIP, PKIB, RIPOR1, TMEM47, TCL1A, INPPL1, CDH4, APOBEC3D, NODAL, ITPRID1, ETFRF1, BCAT1, LAD1, EPDR1, TMEM106C, ZDHHC4, SCG2, CKMT1A, COL18A1, SLITRK2, FYTTD1, ZNF664, HPDL, CCND2, NPFFR2, FAM162B, PSTPIP2, GCH1, CFLAR, CACNA2D2, CTXN1, YAP1, CHODL, RAB15, RNPEP, ALDOC, GSTA4, VIM, VCAN, TTC19, WASL, ECHDC2, PTPRF, DPPA3, RPS6KA5, IFI6, PSD3, FDFT1, CDH2, COL17A1, PYGB, HS3ST3A1, MSRA, ODAD3, LONRF1, CSRP1, GCNT2, OVOL2, DPEP3, ETV4, LAMA5, IGF1, MAT2B, RTN4R, EXTL2, ZNF296, VASH1, LAMB1, ACSS2, APOC1, PCED1B, ZSCAN2, NEFH, TUBB2A, TXNDC17, TST, TMEM132D, AFAP1, AASS, ACSL4, HABP4, GPR19, GPN2, DNLZ, CD24, USP44, SIK1, ADGRL2, ANGPTL4, PIPOX, CXCR4, HDGF, TMC6, ARID5B, TFAP2C, CEBPD, HMG20B, TMEM51, PI4KA, LDB2, MT1H, PFKFB4, TMEM178A, COL4A2, ITM2C, FTH1, NENF, PLPP1, HMGN4, FZD3
Column: pgen.1005415.s008.xlsx-G_-_samples_differences-Unnamed_0

Genes (994): EXO5, DPYSL3, TUBGCP2, CPVL, ANXA3, ATXN2, TTC17, IL13RA1, HEY2, MDC1, YTHDF1, RAB25, ITPRIP, COMT, CFLAR, PSTPIP2, TMEM185B, ABHD12, PKP4, GSTA2, TMEM191B, ZNF69, OTX1, WDR26, BFAR, DGCR6L, BMPR2, IGF2BP3, PRKDC, NUCKS1, PLTP, RAB15, PPP4R3B, PRNP, GSTA4, DNLZ, KHDC3L, S100A6, TOP3B, NENF, EFEMP1, FAM20C, SP3, RNF130, CDCA2, NAGK, CBFB, TCERG1L, RIPPLY3, ACTR3, LSM14A, F11R, TAC3, SDC2, POU5F1B, AHCTF1, TM9SF4, DESI2, CNOT7, ANXA2, CDC50A, TSEN34, ESRP1, KPNA3, CYP2S1, PRDX6, DYNLRB1, AK3, BTBD3, SDF2L1, ARHGEF10, KLHL9, GMPR, DCTN1, ADGRG1, LHPP, GLIPR2, SPATS2L, ITGAV, SLC25A29, TM6SF1, PNKD, NBPF8, SUMF1, JADE1, XRCC2, RSPH10B, DERL1, TFAP2A, IRAK1BP1, WTAP, MAP4K4, BPNT2, MELK, DENND10, PCNT, CNR1, PTAR1, RTL8C, NFIB, NFKB2, GJA1, DHTKD1, FOLR1, CFAP74, CXCL14, TMBIM6, CHD7, ARFGEF1, ASIC1, ANOS1, DPEP3, ZNF549, SLC7A5, SIGLEC12, SPARC, SCRIB, RNF11, WEE1, OLFM1, CD46, TMEM14A, OVOL2, AARS1, TCP1, PHLDA3, ATP6V1B1, ULBP1, BTBD2, DPY19L4, MECOM, ITGB1, CALY, MTA1, ITPKB, NME1-NME2, NBPF10, MOB4, XAGE1B, SUMO3, GTF3C3, TDRD12, ZNF532, CD38, ANAPC4, PPP1R18, SOSTDC1, SCD, ADSS2, COL4A2, IPO9, ZC3H11B, PPFIBP1, ERICH1, AIF1, GFRA1, CLIC4, CLIP1, PFKL, TM9SF2, ARHGAP1, TUBB6, SOCS2, CRELD1, PPP1CA, MYO10, ROR2, COPB2, SPTBN1, FRMD6, TMEM131, TTC3, PPP1R1B, LEFTY2, CDC25B, GPX1, TP53INP1, DDHD2, ATF3, TSHZ3, ARHGAP23, GLTP, IFI16, ENO2, SYT7, CD151, CYFIP2, CPXM2, DMC1, DEGS1, LPAR2, COL1A2, CHODL, FAR2, CAP2, TBCD, HBA2, BNIP3, TTYH3, ADAP1, FAM89A, ELMO1, DND1, ULK1, CCNG2, ZMYM6, AACS, CDO1, RGPD1, PDPN, CENPV, ANKRD37, POGLUT3, RACGAP1, SLC9D1, CKAP5, SH2D4A, FZD3, ATP5F1E, FN3KRP, LPP, CTTN, EGFR, UBA5, RASD1, VASH1, FAM20B, BRI3BP, SNRK, TCL1B, AZIN1, NPFFR2, CUX1, FGF13, ECHDC2, TARBP1, NRBP2, BICD1, LAMP1, SLC16A3, HNRNPA2B1, SH3YL1, PCYOX1, ZNF135, PRDM1, SIPA1L2, DPYSL2, COXFA4L2, GPNMB, TOMM5, CARS1, IARS1, DCTD, MAD1L1, KLF4, CALD1, CERT1, SIRPA, CCNO, LRBA, DGCR6, TIMM8A, LBH, MARCKS, H3-3A, LAMA5, NISCH, KCNG1, RTN4, ATAD2, CDH3, SGK1, XRN2, MAPK1, LAMA4, MYH9, TCEAL3, CNIH2, PCID2, MSMO1, DMRT1, TNS3, HORMAD1, CALM1, LCLAT1, FYCO1, PLCD1, SKA2, LRRC41, NUTF2, GMPS, PITPNM1, ZC3H3, ABHD8, FEZ2, NBPF20, SRGAP2, MACROH2A1, NUAK1, SLC25A44, CEBPD, UPK3BL1, TSPAN18, ANKRD11, NECTIN2, PABPC1L, COL23A1, DYNC1I2, PRKAR1A, DCP2, COLGALT1, PLAG1, LMNA, TANC1, HMGCR, STARD10, DENR, UHRF2, ACSF2, GLDC, MME, BLCAP, TMEM132D, ASPM, ECHS1, HCAR1, HSPH1, KDM3B, NFE2L1, GPX2, DPPA5, SLC2A8, RPUSD3, TFAP2C, COL17A1, SLC37A1, AFAP1, BTG3, RPN1, SPTAN1, DNMT3B, RALB, LANCL1, CACNA2D2, ANKRD20A1, TPST2, TK1, MYO1B, CRIP1, NUP133, PCMTD1, CTSB, SERPINB9, RBM14, CCND2, ZNF296, ZNF512, USP3, DCTN6, FYTTD1, H2AC20, OTOF, ZMIZ1, FCGBP, PMM1, TMCO1, PAOX, AGRN, WNT3, TFDP1, ODAD3, MXD4, SPP1, ACSS2, TENM4, RNF145, TIMP4, AARS2, ERMP1, YWHAZ, FRAT2, RTN4R, RAB3B, MYO6, OSBPL3, PGRMC1, SMC4, RCN2, KIFAP3, AP3M2, SHROOM4, PRKCI, PROM1, ENOSF1, TMEM41A, ZFP42, TCEA1, TYRO3, XAGE2, ENC1, HDGF, PDGFC, ARHGEF7, CDK5RAP2, ISG15, TMEM106C, SERPINH1, TMEM123, SUN2, PBK, ALDH3A2, MXRA7, TACSTD2, IER5, RGPD2, PRR11, ZSWIM4, ABCB10, ACVR1B, MAT2B, NUSAP1, PPP6R2, ANKRD17, HSD17B11, AGAP6, TPR, PCSK5, TMEM54, PTPN13, SARAF, UBE2Q2, PCED1A, TMEM178A, GTF2E2, PREP, LAD1, VIM, TIA1, CD24, TMTC1, RAD21, GFPT1, FHOD1, PLD3, DCBLD2, NDRG1, CILK1, HACD2, SLC16A5, CRABP2, RGPD8, ZNF451, H1-10, PATJ, PYGB, HNRNPUL2, NDUFA3, STAU2, YAP1, MTHFD2, PSD3, CMIP, KIT, GALNT6, RHOC, ADAMTS9, PFKFB3, H2BC9, RILPL1, ARPC1A, EHBP1, NANOG, PYCR1, TIMP2, SCG5, NMRK2, HMGB2, GCH1, MERTK, KLRB1, TCL1A, RNASE1, CCAR2, PSPH, CTXN1, FAM120AOS, GRHPR, ABHD12B, RBMS1, CACNB2, RGS4, SEC23B, CPNE8, ZMAT3, PTOV1, CDH4, ACLY, TTC31, PRRC2B, PTDSS1, PLPP1, TAGLN, CCNE2, EDN1, INTS9, SRSF8, NBL1, ACTR2, CYB5R2, SNU13, IL10RB, CDH2, STAT1, FNDC3B, DYNC1H1, WNT5B, GGH, MGAT1, BCAT1, ERC1, CD99, GRK5, F2R, ADAM8, ACVR1, DCTN5, ANLN, SLC39A14, FLNC, NIBAN2, TPX2, SETD2, CCDC50, EEF1G, INTS8, CEP295, ADI1, MRPS27, PODXL, CTSC, EFR3A, CRTAP, ASMTL, HABP4, CDK10, RBL2, PLXNA1, RHOU, TSPAN4, PHGDH, EPRS1, KANK1, TRIM13, SLCO2A1, CCP110, CNN2, STX6, DHRS3, ZFP64, PGM1, RYK, MSC, RASSF2, CCNG1, SNRNP27, POLR2J2, METRNL, MGAT3, MACROH2A2, TBL1X, PTMA, LUC7L3, IFNGR2, IGFBP7, PHLDA1, SUCLA2, MT1M, TCP11L1, RBMY1A1, PPP1R16B, PROS1, ADM, CABLES1, VPS28, AEN, PTK7, CAT, LGI2, CEP192, SLC39A8, SLC2A1, GYPC, GMEB2, RAPH1, IDI1, HMG20B, EFNB2, FAM20A, FRAS1, LZTR1, PARD6G, TRAF3IP2, PCLAF, AHNAK, PROM2, BCL11B, STK24, AP2M1, TUBB2A, SENP6, TWSG1, ITGA6, MAGED1, METTL5, ZSWIM6, ACTB, SOD2, ACAP2, CHCHD7, RPS6KA5, CERS6, QRFPR, RALY, NCOA6, MSRA, SUSD2, PTPRF, DPPA3, WWC3, TMEM43, IRX6, SUMF2, DDIT4L, TSEN15, APOC1, NRCAM, SMARCA2, PIPOX, ZDHHC6, HTATIP2, ATF5, UCP2, PPM1F, HOXB2, SLF1, SOX18, DDAH2, SLC4A8, GDF3, CHST7, AGO2, CD47, MITD1, UBXN2B, FNDC5, ZNF483, CCL26, NOTCH3, FBN3, DCN, MYL9, TJP3, KLF11, TM7SF2, FLNB, NCK2, ID1, NNAT, OPLAH, COPG1, PPIC, SERPINE2, TRAM2, NCBP2, RTN3, VANGL2, NAB1, GSTO2, LARP1B, FNDC4, TXNDC12, HDHD5, PAK2, MBD4, NKD2, DKK3, LYN, COMMD3, TMTC4, STAT2, LAMC1, COCH, AGAP4, CEBPG, TYMS, P3H2, TMED10, TRPC6, TET1, BST2, STK3, SLC3A2, ATP6AP1, XPR1, MINDY1, CMKLR2, CYRIB, TPM1, NBPF3, KNTC1, TMEM131L, UPF3A, CSAD, HLTF, LAMP2, SLC7A1, APOBEC3D, WWC1, RAB3IP, FMC1, TRIP6, SPSB2, HSPA2, YPEL5, ATN1, TMEM160, TMEM50B, SLC25A16, PTTG1IP, DVL3, LIM2, DCK, PYGL, USP34, DCTN3, SLK, POTEF, ADA2, MZF1, KCNIP4, MGST1, NEDD9, FZD6, LEFTY1, DTD1, STMN3, CHAMP1, BLZF1, NQO1, MTFP1, OCIAD1, STRADA, LDLR, ACTA1, ATP6V1B2, SYCP3, TRIM2, PSEN2, LONRF1, PITX1, CAVIN1, ALKAL2, TJP1, NFE2L2, ZNF511, SPIDR, ANKRD36B, TNFRSF10B, FTH1, RNF144A, TCEAL2, GALNT3, GCA, SS18, PSAP, CORO1B, MAPK13, FAM171A1, ASAP2, NODAL, ARGLU1, GLRX2, DEF8, GPR19, FSTL1, RHPN2, CCDC92, PLOD1, SOX17, FNBP1, YPEL1, NPC2, ZNF664, FARP1, OGT, HEG1, HNRNPU, FDFT1, ZFYVE21, ANKMY2, CAPNS1, REEP5, TMEM17, PRKCB, TSPAN13, PIAS3, COL4A5, CACNB3, NCKAP1, RCOR2, CYBA, GTSF1, TJP2, PMP22, WTIP, ITGB5, YDJC, TUBA1A, HESX1, ASNS, EIPR1, MCM8, ARPC5, GRB10, INPPL1, SOWAHC, NAXE, IL4R, MCCC1, TGOLN2, CBS, ASIC2, SLC16A10, PIK3C2A, SEMA6A, NEFH, EDEM1, ATP9A, AP3M1, NANOS3, ITM2C, CFP, TUBB3, TACC1, NUMA1, IGF1, RUFY1, SENP2, RPS24, PVR, DNAJB11, CLSTN1, RPL36A, VWA1, RRM2, F2RL1, CST3, ATP2A2, ATP6V1H, GAL, ADD3, BEX1, COL4A1, SOX2, NAV2, GNAS, DAG1, RBPJ, FKBP14, PI4KA, ZSCAN2, HPCAL1, SLC38A1, CARD11, BEND5, SRGAP1, PPARG, TNK2, PPA2, DBI, PRAME, EGFLAM, NDUFAF3, ANGPTL4, ARHGAP28, SNURF, PCM1, RHOBTB3, SH3BP4, OSBPL1A, AHCY, UBQLN4, SCARB2, CIB1, MYADM, CHMP2A, LY6E, PLEKHG4, ALS2, ALDH2, KDELR2, DSTN, ID2, BAIAP2L1, ZNF217, ERI1, ACAD11, EIF2AK2, CXCR4, JUP, VPS37A, LRRCC1, EXD2, MGMT, PCCB, TMEM181, PSENEN, RABGAP1, ITPRIPL2, HNRNPUL1, ENTPD6, NBPF11, GRIPAP1, RNPEP, WASL, CTDSP2, GLB1, TMEM51, RCN1, DSTYK, TMEM150A, LAMB1, SORBS3, CSRP1, MFAP5, CSRNP2, GAS6, ZNF337, RUFY3, MTHFD1L, BZW2, SNRPN, PTPRU, SLC35D2, LTBR, PTK2, AKT1, HSPA1A, LPCAT1, CPNE1, SLITRK2, ALDH1A3, SMAGP, ANP32B, GALNT16, GAB2, NUMB, RBM24, NAPB, ARID5B, RENBP, DBNDD1, PCK2, XAGE1A, TOP2B, OCIAD2, MGLL, CMTM3, ZNF672, PTPRZ1, EBF2, ALDH7A1, ZNF14, HIC2, TRIB3, SQLE, UBE2L3, SNTB2, ADGRL2, FBLN5, ZMYND11, CUEDC1, COL18A1, RBPMS, RBP1, HSPE1, TGFBR3, PON2, NTAQ1, ACTN1, HRAS, CHRNA5, SIK1, NGEF
Column: pgen.1005415.s008.xlsx-G_-_samples_differences-Unnamed_4

Paper: PMC4520454 (part 1 of 3)
